Paper: PMC10689618
Source: Rummagene, which extracts columns of genes from supplementary tables. Genes are given as human symbols even where the study used another organism, and not in the table's order.

Column: 44192_2023_50_MOESM7_ESM.xlsx-Increase-Gene_Names; 44192_2023_50_MOESM7_ESM.xlsx-Decrease-Gene_Names; 44192_2023_50_MOESM7_ESM.xlsx-No_Effect-Gene_Names
Caption: Supplementary file7 (XLSX 28 KB)
Genes (311): ABCB1, ACKR3, ACTR2, ADCY7, ADCYAP1, ADCYAP1R1, ADM, ADORA1, ADORA2A, ADRA1A, ADRA1D, ADRA2A, ADRA2B, ADRA2C, ADRB3, AHI1, AKT1, ANKK1, ANXA1, APC, APOA1, APOB, APOC3, APOE, APP, AR, ARRB2, ARSA, ATM, AVP, AVPR1A, BRCA2, BTC, C3, CACNA1A, CACNA1B, CACNA1C, CACNA1I, CALM3, CALY, CAMK2A, CAMK2B, CCK, CCKAR, CCKBR, CCR5, CD28, CDC25A, CDC25C, CDC42, CDK5, CDK5R1, CDKN2A, CFB, CHRM1, CHRM2, CHRM4, CHRM5, CHRNA3, CHRNA4, CHRNA7, CHRNB2, CLTB, CNOT1, CNR1, CNR2, COMT, CPLX1, CRH, CRHR1, CSF2RB, CSNK1D, CSNK1E, CTNNB1, CXCL8, CXCR6, CYFIP1, CYP1A2, CYP2B6, CYP2C19, CYP2D6, CYP2E1, CYP3A4, CYP3A5, CYSLTR2, DDC, DICER1, DLG4, DMD, DNAJC6, DNM2, DRD1, DRD2, DRD3, DRD4, DRD5, EDNRA, EFNB1, EFNB2, EGF, EPHB2, ERBB3, ERBB4, F2R, FABP3, FABP4, FABP7, FGF1, FGFR1, FGFR2, FMO3, FN1, FYN, GABBR1, GABBR2, GABRA1, GC, GFAP, GHRL, GIPR, GLUL, GNAI2, GNAL, GNAO1, GNAS, GNB1, GP1BB, GRB2, GRIA1, GRIA2, GRIA3, GRIA4, GRIK2, GRIN1, GRIN2A, GRIN2B, GRIN2C, GRIN2D, GRIN3A, GRIP1, GRM1, GRM2, GRM3, GRM4, GRM5, GRM7, GRM8, GRP, GSK3B, GSN, GSTP1, H2AX, HCAR2, HCAR3, HCRT, HCRTR1, HDAC2, HNMT, HP, HRH1, HRH2, HRH3, HRH4, HSP90AA1, HSPA5, HTR1A, HTR1B, HTR1D, HTR1F, HTR2A, HTR2C, HTR3A, HTR4, HTR5A, HTR6, HTR7, IRS1, ITIH1, JARID2, KAT5, KCNH2, KCNQ2, KCNQ3, KDM4A, KIAA0319, KIDINS220, LCK, LPAR2, MAOB, MAP3K8, MAPK1, MAPK3, MC2R, MC4R, MC5R, MCHR1, MCHR2, MET, MTNR1A, MTNR1B, MYL4, NDE1, NEFL, NFATC3, NFKB1, NGF, NMB, NOS1, NOS2, NOS3, NPS, NPSR1, NPY, NPY1R, NQO2, NRG1, NRG2, NTRK1, NTRK2, NTS, NTSR1, OPRK1, OPRM1, OXT, OXTR, P2RY1, P2RY2, PAFAH1B1, PAH, PALB2, PCM1, PCNT, PDE4A, PDE4B, PDGFRB, PDYN, PIK3C2A, PIK3CA, PIK3CB, PIK3CD, PLA2G2A, PLA2G4A, PLA2G4C, PLXNA2, PML, PMP2, PNOC, POMC, PPP3CA, PPP3R1, PRKCA, PRKCG, PRSS3, PTGER3, PTGS1, PTGS2, REL, RELA, RIPK2, RIT2, RPA1, RPGRIP1L, RPS6KA3, SCAF1, SDCCAG8, SH3GL2, SIGMAR1, SIRT5, SLC18A2, SLC1A5, SLC22A4, SLC6A2, SLC6A3, SLC6A4, SMPD1, SNAP25, SOS1, SRD5A2, SST, SSTR4, SSTR5, STON2, STX1A, STXBP1, TAAR1, TAC1, TACR1, TACR3, TF, TH, TIMELESS, TP53, TTR, TUBA1A, TUBB, TUBB4B, TYR, TYROBP, UBE2D1, UBE2I, UBE2N, UGT1A3, UGT1A4, VAMP2, VIP, VIPR2, WNT1, YWHAB, YWHAE, YWHAG, YWHAZ

Column: 44192_2023_50_MOESM3_ESM.xlsx-Mabuterol__merged_network-AP2B1
Caption: Supplementary file3 (XLSX 67 KB)
Genes (178): AAK1, ACTR2, ACTR3, ADCYAP1, ADCYAP1R1, ADM, ADM2, ADORA2B, ADRB1, ADRB2, ADRB3, AGFG1, AMPH, AP2A1, AP2A2, AP2M1, AP2S1, APOB, ARPC1A, ARPC2, ARPC3, ARPC4, ARPC5, ARRB1, ARRB2, AVP, AVPR2, BIN1, CALCA, CALCB, CALCR, CALCRL, CBL, CD3D, CD3G, CD4, CGA, CHRM2, CLTA, CLTB, CLTC, CLTCL1, CRH, CRHR1, CTTN, DAB2, DNAJC6, DNM2, DRD5, DVL2, EGF, EGFR, EPN1, EPN2, EPS15, EPS15L1, FCHO1, FCHO2, FNBP1, FNBP1L, FSHB, FSHR, FZD4, GAK, GCG, GCGR, GHRH, GHRHR, GIP, GIPR, GLP2R, GNAS, GNB1, GNG2, GPBAR1, GPHA2, GPHB5, GPR15, GPR150, GPR176, GPR20, GPR25, GPR27, GPR32, GPR45, GPR83, GPR84, GRB2, GRK3, GRK6, HGS, HIP1, HIP1R, HRH2, HTR4, HTR6, HTR7, IAPP, IGF2R, INSL3, ITSN1, KIAA0319, LDLR, LDLRAP1, LHB, LHCGR, LRP2, M6PR, MC1R, MC2R, MC3R, MC5R, NECAP1, NPS, NPSR1, OCRL, P2RY11, PACSIN2, PICALM, PIK3C2A, POMC, PTGDR, PTGER2, PTGER4, PTGIR, PTH, PTH1R, PTH2, PTH2R, PTHLH, RAB5A, RAMP1, RAMP2, RAMP3, REPS1, REPS2, RLN2, RLN3, RPS27A, RXFP1, RXFP2, SCARB2, SCT, SCTR, SGIP1, SH3GL2, SH3KBP1, SLC18A3, SLC2A8, SNX9, STAM, STAM2, STON2, SYNJ1, SYNJ2, SYT1, SYT2, SYT9, TAAR1, TF, TFRC, TGOLN2, TRIP10, TSHB, TSHR, UBA52, UBB, UBC, VAMP2, VAMP3, VAMP4, VAMP7, VAMP8, VIP, VIPR1, VIPR2, WASL, WNT5A

Column: 44192_2023_50_MOESM3_ESM.xlsx-Salmeterol_merged_network-ADRB2
Caption: Supplementary file3 (XLSX 67 KB)
Genes (5): ADRB2, CYP2C8, CYP3A4, CYP3A5, GNAS

Column: 44192_2023_50_MOESM3_ESM.xlsx-Salmeterol_merged_network-AP2B1
Caption: Supplementary file3 (XLSX 67 KB)
Genes (182): AAK1, ACTR2, ACTR3, ADCYAP1, ADCYAP1R1, ADM, ADM2, ADORA2B, ADRB1, ADRB2, ADRB3, AGFG1, AMPH, AP2A1, AP2A2, AP2M1, AP2S1, APOB, ARPC1A, ARPC2, ARPC3, ARPC4, ARPC5, ARRB1, ARRB2, AVP, AVPR2, BIN1, CALCA, CALCB, CALCR, CALCRL, CBL, CD3D, CD3G, CD4, CGA, CHRM2, CLTA, CLTB, CLTC, CLTCL1, CRH, CRHR1, CTTN, CYP3A4, DAB2, DNAJC6, DNM2, DRD5, DVL2, EGF, EGFR, EPN1, EPN2, EPS15, EPS15L1, FCHO1, FCHO2, FNBP1, FNBP1L, FSHB, FSHR, FZD4, GAK, GCG, GCGR, GHRH, GHRHR, GIP, GIPR, GLP2R, GNAS, GNB1, GNG2, GPBAR1, GPHA2, GPHB5, GPR15, GPR150, GPR176, GPR20, GPR25, GPR27, GPR32, GPR45, GPR83, GPR84, GRB2, GRK3, GRK6, HGS, HIP1, HIP1R, HRH2, HTR4, HTR6, HTR7, IAPP, IGF2R, INSL3, ITSN1, KIAA0319, LDLR, LDLRAP1, LHB, LHCGR, LRP2, M6PR, MC1R, MC2R, MC3R, MC5R, MGST1, MGST2, MGST3, NECAP1, NPS, NPSR1, OCRL, P2RY11, PACSIN2, PICALM, PIK3C2A, POMC, PTGDR, PTGER2, PTGER4, PTGIR, PTH, PTH1R, PTH2, PTH2R, PTHLH, RAB5A, RAMP1, RAMP2, RAMP3, REPS1, REPS2, RLN2, RLN3, RPS27A, RXFP1, RXFP2, SCARB2, SCT, SCTR, SGIP1, SH3GL2, SH3KBP1, SLC18A3, SLC2A8, SNX9, STAM, STAM2, STON2, SYNJ1, SYNJ2, SYT1, SYT2, SYT9, TAAR1, TF, TFRC, TGOLN2, TRIP10, TSHB, TSHR, UBA52, UBB, UBC, VAMP2, VAMP3, VAMP4, VAMP7, VAMP8, VIP, VIPR1, VIPR2, WASL, WNT5A
